Paper: PMC9535426
Source: Rummagene, which extracts columns of genes from supplementary tables. Genes are given as human symbols even where the study used another organism, and not in the table's order.

Column: main.nxml--Gene
Caption: are related to several diseases, as cancer and increased susceptibility to steroid-induced osteonecrosis [35] (**Table 1**)  Genes in which polymorphisms influence steroid-induced osteonecrosis riskATP-binding cassette subfamily B member 1 (ABCB1)Cytochrome P450IL1BMetalloproteinase 2, 8, and 10Metalloproteinase 9RETNAPOA5APOETIMP4PAI-1LncRNA LINC-PINTVEGFNO
Genes (7): APOA5, APOE, IL1B, RETN, SERPINE1, TIMP4, VEGFA
